Paper: PMC11102376
Gene lists read by software from the paper's tables and supplementary files (Rummagene). Names were converted to human gene symbols, whatever the organism studied; row order is not kept.

Column: 10238_2024_1319_MOESM1_ESM.xls-Table_S2-Table_S2_DEGs_between_the_two_ER-lncRNA_subtypes
Genes (281): ABCA3, ABCC3, ACSL5, ADAM12, ADH1B, AGER, AGR3, AHCYL2, ALDH2, ALOX15B, ALPL, ANLN, APOD, AQP1, AQP3, AQP4, AQP5, ASPM, ATAD2, ATOH8, ATP13A4, ATP8A1, AURKA, AURKB, B3GNT8, BIRC5, BUB1, BUB1B, C16orf89, C1orf116, C3, C4BPA, C7, C9orf152, CACNA2D2, CAPN8, CCNA2, CCNB1, CCNB2, CD207, CD55, CDC20, CDC45, CDC6, CDCA3, CDCA5, CDCA8, CDK1, CDT1, CEACAM6, CELF2, CENPF, CEP55, CHIA, CHRDL1, CISH, CITED2, CLDN18, CLIC3, CLIC5, CLU, COL11A1, COL12A1, COL1A1, COL1A2, COL3A1, COL5A2, CPA3, CPAMD8, CPB2, CRYM, CTHRC1, CTSE, CTSH, CXCL17, CXCL8, CYB5A, CYBRD1, CYP2B6, CYP4B1, DEPDC1, DLC1, DLGAP5, DMBT1, DPP4, DPYSL2, DRAM1, DUOX1, DUOXA1, DUSP1, EGLN3, EIF4EBP1, ELN, EMP2, EPDR1, ESPL1, FCGBP, FGB, FGFR3, FHL1, FKBP10, FLRT3, FMO5, FOLR1, FOS, FOSB, FOXA2, FOXM1, FOXQ1, FSCN1, GAPDH, GCLC, GGH, GGTLC1, GINS1, GJB2, GKN2, GPD1L, GPRC5A, GPRC5C, GREM1, HAS3, HJURP, HLA-DQB2, HLF, HMGA1, HOPX, HPGD, HSD17B6, IGF2BP3, INMT, IQGAP3, IRX2, IRX3, KCNJ15, KIF11, KIF18B, KIF20A, KIF23, KIF2C, KIF4A, KIFC1, KPNA2, LAMP3, LMNB1, LMNB2, LMO3, LOXL2, LPL, LRRK2, MACROD2, MAD2L1, MAGEA6, MALL, MAMDC2, MAOA, MBIP, MCM2, MCM4, MELK, MFAP4, MFSD2A, MGLL, MGP, MKI67, MLPH, MMP12, MMP28, MMP9, MSLN, MTHFD2, MUC1, MUC16, MXRA5, MYBL2, NAPSA, NCAPG, NCAPH, NDC80, NDNF, NEDD9, NEK2, NFIX, NKX2-1, NPC2, NPNT, NR3C2, NUF2, NUSAP1, PARM1, PCSK2, PEBP4, PFN2, PGC, PIGR, PLA2G1B, PLAU, PLK1, PLLP, PLOD2, PNMA2, PON3, PPP1R1B, PRAME, PRC1, PRR15L, PSAT1, PTPN13, RACGAP1, RAP1GAP, RECQL4, RHOBTB2, RNASE1, ROS1, RRM2, SACK1A, SACK1D, SAPCD2, SCEL, SCGB1A1, SCGB3A1, SCGB3A2, SCN7A, SCNN1B, SCTR, SDR16C5, SELENBP1, SERPINA1, SERPIND1, SFRP2, SFTA2, SFTPB, SFTPC, SFTPD, SHE, SLC22A3, SLC22A31, SLC26A9, SLC2A1, SLC34A2, SLC39A8, SLC44A4, SLC7A5, SLPI, SNX30, SORCS2, SPAG5, SPINK5, SPP1, ST3GAL5, STEAP4, SULF1, SUSD2, SYBU, TACC3, TCEA3, TCIM, THBS2, TK1, TMEM125, TMEM163, TMPRSS2, TOP2A, TPPP3, TPX2, TRIP13, TROAP, TTK, UBE2C, UBE2S, UBE2T, UCHL1, UHRF1, VCAN, VEPH1, VIPR1, VSIG2, WFDC2, WIF1, ZNF385B, ZWINT

Column: 10238_2024_1319_MOESM1_ESM.xls-Table_S3-Table_S3_ER-lncRNA-related_DEGs_associated_with_LUAD_prognosis
Genes (257): ABCA3, ACSL5, ADAM12, ADH1B, AGER, AGR3, AHCYL2, ALDH2, ALOX15B, ALPL, ANLN, APOD, AQP3, AQP4, AQP5, ASPM, ATAD2, ATOH8, ATP13A4, ATP8A1, AURKA, AURKB, B3GNT8, BIRC5, BUB1, BUB1B, C16orf89, C1orf116, C3, C4BPA, C7, C9orf152, CACNA2D2, CAPN8, CCNA2, CCNB1, CCNB2, CD207, CDC20, CDC45, CDC6, CDCA3, CDCA5, CDCA8, CDK1, CDT1, CEACAM6, CELF2, CENPF, CEP55, CHIA, CHRDL1, CISH, CITED2, CLDN18, CLIC5, CLU, COL11A1, COL12A1, COL1A1, COL1A2, COL3A1, COL5A2, CPA3, CPAMD8, CPB2, CRYM, CTHRC1, CTSH, CXCL17, CXCL8, CYB5A, CYBRD1, CYP2B6, CYP4B1, DEPDC1, DLC1, DLGAP5, DMBT1, DPP4, DPYSL2, DRAM1, DUOX1, DUOXA1, EGLN3, EIF4EBP1, ELN, EMP2, ESPL1, FCGBP, FHL1, FKBP10, FMO5, FOLR1, FOXA2, FOXM1, FSCN1, GAPDH, GCLC, GGH, GGTLC1, GINS1, GJB2, GPD1L, GPRC5C, GREM1, HAS3, HJURP, HLA-DQB2, HLF, HMGA1, HOPX, HSD17B6, IGF2BP3, INMT, IQGAP3, IRX2, IRX3, KCNJ15, KIF11, KIF18B, KIF20A, KIF23, KIF2C, KIF4A, KIFC1, KPNA2, LAMP3, LMNB1, LMNB2, LMO3, LOXL2, LPL, LRRK2, MACROD2, MAD2L1, MALL, MAMDC2, MAOA, MBIP, MCM2, MCM4, MELK, MFAP4, MFSD2A, MGLL, MGP, MKI67, MLPH, MMP12, MMP9, MTHFD2, MUC1, MUC16, MXRA5, MYBL2, NAPSA, NCAPG, NCAPH, NDC80, NDNF, NEDD9, NEK2, NFIX, NKX2-1, NPC2, NPNT, NR3C2, NUF2, NUSAP1, PARM1, PCSK2, PEBP4, PFN2, PGC, PIGR, PLA2G1B, PLAU, PLK1, PLLP, PLOD2, PNMA2, PON3, PRAME, PRC1, PRR15L, PSAT1, PTPN13, RACGAP1, RAP1GAP, RECQL4, RHOBTB2, RNASE1, ROS1, RRM2, SACK1A, SACK1D, SAPCD2, SCGB1A1, SCGB3A1, SCGB3A2, SCN7A, SCNN1B, SCTR, SELENBP1, SERPIND1, SFRP2, SFTA2, SFTPB, SFTPC, SFTPD, SHE, SLC22A3, SLC22A31, SLC26A9, SLC2A1, SLC34A2, SLC39A8, SLC44A4, SLC7A5, SLPI, SNX30, SORCS2, SPAG5, SPINK5, SPP1, ST3GAL5, STEAP4, SULF1, SUSD2, SYBU, TACC3, TCEA3, TCIM, THBS2, TK1, TMEM125, TMEM163, TMPRSS2, TOP2A, TPPP3, TPX2, TRIP13, TROAP, TTK, UBE2C, UBE2S, UBE2T, UHRF1, VCAN, VEPH1, VIPR1, VSIG2, WFDC2, WIF1, ZNF385B, ZWINT
